Paper: PMC11126953
Source: Rummagene, which extracts columns of genes from supplementary tables. Genes are given as human symbols even where the study used another organism, and not in the table's order.

Column: main.nxml--Genes
Genes (6): CCL22 GAPDH IL10 IL6 KLF12 SRSF1
